Paper: PMC13716223 (part 1 of 3)
Gene lists read by software from the paper's tables and supplementary files (Rummagene). Names were converted to human gene symbols, whatever the organism studied; row order is not kept.

Column: pone.0359516.s002.xlsx-S1_HCC-related_gene_targets-Genecards
Genes (2003): CTCFL, LGALS3, CYP11B1, WNT5A, SASH1, ETV6, CFLAR, SREBF1, VCAM1, IDH2, CAV1, LIF, BRD4, TPI1, NBN, EPHB4, BMPR1A, CALB2, HMGB1, CYP1B1, PDE7B, ASS1, PTPN11, TSG101, STAT5A, GADD45B, SSX2, PTMA, SIAH1, AKAP1, FOXA1, RICTOR, TSPY1, NOD2, ELAC2, OPCML, HRAS, KCNN3, GJB1, HSPA6, EIF4E, MAP2K3, RXRA, ARMC12, CDKN1B, SMO, HNF1B, PTCH2, EFNA1, DHX29, XRCC2, KDM5B, STX8, SBDS, NRCAM, IL1R1, HSPA1A, RPS20, CYP1A1, CALR, PRPF8, TBX3, GH1, KMT2A, BLZF1, PCBP1, MECOM, PLAU, E2F2, HSPA4, STAT3, PCNA, WNT1, SFRP2, NFKB1, GPT, MACF1, RARB, DSP, TRAF5, GATA2, IL13, ADRB2, SOX2, CCNB2, TUBB3, LATS2, SULT1A1, EIF4G1, CDK12, CHEK1, PHKB, HMGA2, HOXB13, PSCA, PRSS1, MSH3, CYP3A4, TACSTD2, IL6R, COL18A1, CTAG2, PSMB9, IL12A, IGF2BP3, TERF1, MCM4, SF3B2, STAG2, SFRP1, CKB, IRF1, CDK4, ADIPOQ, RECQL, PIK3CD, EEF1A1, CBFB, CPA1, RIT1, PPP2R1A, CTBP1, NOTCH1, MMP10, ITGAD, PIK3CG, ENPP2, CHI3L1, MAPK1, ENG, NAA10, RARA, INSR, CDC20, FLCN, RUNX2, SSBP2, PCLAF, CD36, ARG1, LRRK2, APOA1, PAWR, USP7, CDC42, EIF4A1, NEK2, PHLPP2, SPINT1, GPC1, LIFR, TSHR, PVR, RHOC, SOAT1, BTLA, SLC7A5, ALDH2, RPS6, CDC25C, MAT2A, WAS, EBAG9, RYR2, USP48, PRCC, PDCD4, MSH5, TNFSF10, KLLN, CTAG1B, GSN, PPP2R5C, NRAS, CDKN1A, SNAI1, USP16, FANCD2, NKX2-1, CLDN4, PDGFRB, ASL, DIABLO, ADAM9, ACVR2A, LAPTM4B, PTGER4, CT45A6, KCNQ1, URGCP, SLX4, RSPO2, OXA1L, SOCS1, ADAR, JAK1, CDC27, FANCL, SALL4, CDK5, PCSK9, NOTCH3, IKBKG, PTH, NUTM1, SLC45A3, TCF7L2, ADAM15, YTHDC2, KLK3, RELB, EP300, HPN, SLC2A3, DDB2, MSN, AKR1C1, INS, TCIM, G6PC1, PRDM2, C11orf65, HLA-DQB1, TLR4, KISS1, LOXL2, ENTPD1, RB1CC1, MAGEC2, CSK, WNT7A, TPD52, PAH, FUT2, CDH1, TEP1, ATF6, TGM2, LARP1, YBX3, SLC34A2, CTSE, TUSC3, VWF, NFATC2, TGFBR2, UGT2B7, CENPF, TGFB1, FTO, KRT7, IREB2, TALDO1, BMI1, TFG, PHF20, IL5, HDAC2, TNFAIP3, UIMC1, EWSR1, MCC, SYK, FBN1, GSK3B, EPO, RARS1, KRT19, TP53BP1, FOXM1, ACLY, SUFU, INTS3, STK11, MICB, FBXW7, EPCAM, CCDC6, BLM, AKAP9, IGFBP5, NUMA1, MUC2, TFAP2A, TRAF2, AXL, NCOA1, MAP3K6, CEP57, ITIH5, CASP10, PRLR, MPL, CIP2A, PRSS8, DDR1, PRKDC, SNAI2, MAT1A, IL4, KDM3A, LDHA, MALT1, CSF1, CHD1L, VSIR, EFNB2, AKR1C3, CLDN1, PAX5, TNFRSF13B, PDCD1, SERPINA3, INS-IGF2, ATP7B, ABCG2, PAX8, IGFBP1, CD86, CCN6, RIPK1, PLA2G2A, RNF43, AIFM1, GSTA1, MMP11, CDH5, SLC16A4, TYMP, SLC5A5, PSG2, TIGIT, SOX4, CTNNB1, TFRC, PTGS1, AGTR1, BAG3, XRCC3, PC, IGFBP6, FANCM, TGFA, DKK3, BCL2A1, CHUK, DGUOK, THRB, RRM1, XRCC4, PLK1, SOX17, CCND1, ERC1, RBM15, GSTP1, HDAC6, BARD1, BAD, DDX41, SPRED1, DLL4, MGAT5, DPP4, ING3, CD27, VEGFB, SLC7A11, EDN1, SFRP5, FUT4, TOE1, FGF19, GATA3, ADRM1, COPS6, IL2RA, UFC1, TPM1, GATA6, TNFRSF1B, NOTCH2, NDUFA13, HNRNPA2B1, PAX2, SERPINF1, HOXA13, TWIST1, MYBL1, SMAD2, KDM6A, S100A2, AIP, CD24, WNT3A, TGIF1, HSPA8, PDK1, BCL2L2, SART3, TFPI2, NOP10, DNM2, PIK3C3, BAG1, E2F3, ALDOB, JUND, EGLN3, SF3B3, MRPL46, CASP9, TINCR, MAGI2, MCM7, SLC7A6, ZFHX3, PPP6R2, ITGA5, HLA-G, STEAP2, ALDOA, MTHFD1, RET, RASA2, RRAS, TERF2IP, KRAS, SOS1, PTPRD, SRD5A1, RUNX3, TFE3, FGFR4, CEBPA, F2R, CD34, KNSTRN, EGF, SLCO1B1, TIMP1, SEPTIN9, SMARCE1, DLGAP5, NLRP3, ETV1, ERBB3, CYP2D6, SERPINB5, PDGFB, FGF18, BUB1B, ZEB1, CD8A, CDKN2A, RBX1, TSPAN31, SGK2, KRT5, MMP12, ZNF100, PARK7, JAG1, RPLP0, HEY1, NF2, MDM4, NCOR1, SOD2, EGFR, HMOX1, CD63, RBM39, FAH, GEN1, SEMA4A, GRP, BUB1, HDAC9, FASLG, LMNA, CARS2, IL11, ITGAV, IL1RN, MMP15, GOT2, HSPB1, HGF, NUP98, CCNG1, CD47, DSC2, SPRTN, TNS4, KLC1, FGF7, RASAL2, MTHFR, TMSB4X, HEPN1, KLF2, GSTM1, TNFRSF9, MAPK8, JAK3, MCM2, NR1H4, KRT17, MBD2, SFN, GLS, CTLA4, CSF3, ERCC2, SMC1A, CP, PRSS22, ESRRB, IL17A, TOP2B, TXNRD1, DKC1, ACRBP, IGF1, TSC2, LRP1, USP28, MAPK14, ID4, PRKAB1, ITGA2, EIF2B5, SLC17A5, TJP2, MSLN, WNK2, EPHA5, RSPO1, HSPD1, MAPK9, RAD51B, NONO, FZD7, ABCF3, SLC19A1, TTF1, SMUG1, EGR1, CA9, FBXO11, SF3A1, SOX10, RSPO3, NTRK2, CLTC, PRPSAP1, OSM, CTSD, TGFB3, BIRC2, CCL4, SHBG, GSTT1, FOLR1, ENPP7, GHR, PLAG1, NFIB, SMAD4, ARID1A, TNFRSF10C, IL32, NSD1, CHEK2, THBS4, ITGA9, FBLN1, FBXO32, SLC2A1, LYN, CDH17, KEAP1, PRDX3, SF3B1, NUCLEOLIN, DMTF1, TNFRSF11B, CD19, FUT8, ZNRF3, PAK1, DSG2, TAF15, NNMT, FGL1, PFKFB1, ACTA2, NCOA3, ASPRV1, KMT2C, RNASEL, WWOX, CYP27B1, LGALS9, FOXO3, SCG5, FOXP3, LIN28B, TLR2, HMGCR, LTA, CCNE1, WRAP53, ILK, PDLIM5, GLI2, MECP2, TRIP12, IGF2BP2, PPP2CA, APC, ALOX12, GNMT, TK1, AZGP1, TNFRSF11A, SELE, MMP16, SPP1, MUC6, HPGD, MELK, RAD52, STAT1, NTHL1, POLG, KIT, CDH2, CDK7, DIRAS3, VEGFA, CD68, MBL2, ESRRA, FAP, ASCL1, SOX9, DACT1, ATF3, PKM, NDRG1, GSR, IGF1R, PNPLA3, PTPA, SDC4, GNA11, HAX1, FANCF, PBOV1, TOP1, FGFR3, MUC5AC, TNFRSF1A, TNFSF11, ROBO1, CCNA1, YY1AP1, STC1, LAMC1, ABCC5, EDNRB, KRT10, CXCL9, GALNT12, XRCC1, SULF1, MSH2, SERPINB2, PRKAA1, TBX20, TNFRSF10A, FBXO31, PBRM1, LGR5, IRS1, WNT10B, BECN1, EPHB2, HBB, TP63, LPL, HDAC3, FOSL1, NPC1, FLT4, GAPDHS, MAML1, SIAH2, ATG5, GPR55, BUB3, CDK8, CTNNA2, CT83, CCR7, ST14, SLC10A2, UGT1A7, EIF2S1, CEACAM5, SMARCA4, E2F4, FGFR2, MYBL2, SMPD1, ANGPT1, NFE2L2, CDC6, XPC, AURKB, BBC3, EZH2, PDGFRA, MAD1L1, SPHK1, EEF1A2, SLC25A27, AMFR, XAGE1A, IL33, CTAG1A, ABCB1, CASR, CCNE2, APOE, APAF1, LRRC56, GZMB, FOS, IGFBP2, PTTG1, SERPINE1, MAGEA1, CHKA, AREG, CSNK1A1, BRF1, REL, ERBB4, ID2, ELN, CHP2, FASN, HPSE, PHF6, TTN, CCL3, SPINT2, CKAP5, MUC1, HADHA, LYVE1, CTBP2, MAPK3, NSD2, ECT2, RACK1, SORBS1, SMC3, JAK2, CD80, ETS1, FANCA, HSD17B1, FABP1, TRAF3, SLC9A1, SLC1A5, DCK, ODC1, CDK1, SMAD3, SP1, S100A1, ATP8B1, TERT, REG1A, ERBB2, TRIM24, CSNK2A1, MAGEA4, IFNAR2, AGER, PKHD1, PGR, U2AF2, SOD1, NOTCH4, CIB1, PDGFRL, TRIO, CD40LG, KAT5, IFNB1, HLA-A, FGF10, LAMC2, CDKN2C, BRCA2, BCL10, GDF15, FANCI, CYP3A5, AICDA, MIF, PHB2, CYP17A1, SOCS2, CCND3, BMPR2, PRKCB, EREG, KRT1, GLUL, RAG2, CDC25B, PDPN, ATG7, CCK, TCERG1, PRKD1, CBL, XRCC6, PPP2R1B, STEAP4, NCOR2, SMAD6, NDC80, TYMS, MCU, MEN1, GJA1, IL15, PTPN3, ADAM12, COPS5, PLG, VEGFD, SPDEF, HNF1A, GPX4, POLD1, MTUS1, MBD4, YTHDF1, MTDH, DUSP6, TG, PRL, MST1R, KLRK1, PRMT5, BMP6, RASA1, MCM3, CD40, BDNF, CTNND1, CXCL5, CHAC1, TFDP1, TNFRSF14, CREBBP, ACP1, RINT1, ALCAM, ICOS, ABCC3, ING4, U2AF1, PLK4, RBBP4, CEACAM1, FOXP1, HMGA1, BCL2L11, LDLR, PGD, MLH1, CRP, RHOA, ITGB3, PRKACA, ACSL4, CYP27A1, USP53, BCAR1, NR1H2, RPL11, MME, FOXO1, MAP1LC3A, PMS1, MT-CYB, PRKCD, MET, AKR1B10, HGFAC, ADAM17, CD55, MTBP, GPX3, CXCL14, CAND1, CARD11, PPM1D, CUL4B, ARNT, ELL2, COL3A1, ZNF772, PKD1, ARC, EEF2, ARID1B, CASP1, BCAR3, MMP8, NTS, MAD2L1, VCL, CTSB, PTPRK, EPHA1, EHMT2, PPAT, TIMP2, XPO1, RPS27A, IL1A, GPER1, PTPRC, NR1I2, COL11A1, CXCR2, PRKN, RPS19, SEC23B, AGR3, CXCR3, SIRPA, CD4, UBE2T, CSNK2A2, PMS2, PARP1, ELF3, CSF1R, HSD17B4, FOXA2, RLIM, RPL5, GNAQ, MYH9, INHBA, TIAM1, PREX2, PTGS2, SIRT3, WWTR1, GNRHR, FUCA1, CCR2, MICA, TXN, TGFB2, FANCE, IRF7, KITLG, CTCF, KIR2DL3, VIM, CYP2C9, LAMP1, NEK8, LAG3, MAGEA3, SLC16A1, MAPK7, RUNX1, ACE, IFNA2, RSF1, TXNIP, ERCC1, TCF4, TCF3, MTRR, CD9, MTOR, ABCB4, HK1, THBS2, SPOP, VEGFC, PTPN6, CEMIP, DLK1, KIF16B, HK2, ZEB2, PINX1, IL24, CD151, PGK1, VIP, IGFBP7, EIF3H, PSMB8, HFE, EHHADH, SOX11, ST6GAL1, CDK6, MAF, COX5A, VTN, NR5A2, CLDN7, GGT1, L1CAM, CDKN2AIP, TKT, CD44, MAP3K1, BRCA1, CD274, UGT1A1, PPP2R2A, MYLK, SRD5A2, SPARC, PARD3, CXCR1, LIG4, CHRNA3, GRWD1, FLI1, SERPINB4, AKT3, ZC4H2, ACVR1B, HPRT1, ING1, ELK1, ACTN4, NT5E, CYP24A1, MXI1, FGF4, RASSF1, HDAC5, CCND2, NTN4, TMPRSS2, PRKAA2, IFNAR1, NTRK1, ZKSCAN1, PRDM1, HLA-C, CASP8, NECAP2, PODXL, SPINK1, NSUN2, ATF1, MSH6, BCL2L12, PPARA, TF, XDH, TP53, TSPAN5, BMP4, DLEC1, CYCS, HSD3B2, HAND2, MYCN, NCOA4, SELENBP1, MAP3K20, STARD13, AMACR, PIK3R1, PRDX5, PRDX1, CUL1, RBM10, CADM1, MSR1, FZD3, DAXX, MGMT, MUC4, ABL1, PPARG, FEN1, TNFRSF10B, ELAVL1, ERCC4, RPS27, RECQL5, CCDC171, RBFOX2, RAF1, REST, ACVR1, EIF2AK2, VTCN1, YWHAE, HBEGF, ROR2, UBE2C, FGF1, IGFBP3, GPI, ITK, ALB, ITGB1, DDX5, ATP4A, GAB1, TBL1XR1, KIF12, DCN, MAPT, ABCB11, ZSCAN2, KLK6, MT2A, PYCARD, CREB1, SRGAP1, TRIM28, G6PD, TACC3, HLA-DRB1, BAP1, PTN, ABRAXAS1, PSMD10, WNT4, GOLM1, ASPH, SERPINB3, SKIL, SETD2, CCN2, AXIN1, IDO1, SOCS3, GRN, ATIC, EED, SST, PTHLH, XPA, GPX1, BMP2, H2AX, GOLGA5, HLA-DQA1, IFNL3, IL12RB1, SRSF1, BLCAP, LCK, EMSY, TFR2, PHGDH, KMT2D, TTR, PRKCA, STAT5B, PPARGC1A, ASPSCR1, C3AR1, COMT, GRPR, RBBP8, CYP2C19, MCL1, SP3, CDKN1C, RELA, EIF1AX, CCN4, BSG, ATR, LGALS3BP, NUMB, SART1, TRIM37, ITGA3, KRT20, VDR, NCAM1, NGFR, SREBF2, KCNH1, EPAS1, OGG1, PECAM1, SMARCB1, RPTOR, VCP, CFTR, IL7, NTPCR, GAPDH, IKBKB, MTAP, DAB2IP, CD276, PIK3CB, SSTR1, EXOC2, PEG10, PIM2, CDK2, HNF4A, FSCN1, RUNX1T1, NANOG, ACTC1, GREB1, FOXE1, HTATIP2, HUWE1, CLU, KRT14, PYGL, EGLN1, RAD23B, CCL2, CDH4, MRTFA, UGT1A9, EIF5A, ELANE, ITGB4, TSPO, BIRC5, SDHA, BTRC, CCR5, CCR6, SIRT1, NCOA2, IL4R, PSAP, MINPP1, RECK, PML, EIF6, GPSM2, ADH1C, CTTN, NQO1, KDM5C, DMBT1, CHGA, CHD8, KDM4B, PTPN12, CAT, ABCC4, APEX1, LIPC, TFF1, IL3, SLC25A15, CEACAM3, HP, PA2G4, MVK, HOXA10, STAT4, NFATC1, CCNH, TOX3, ABCE1, RHBDF2, PPP6C, EFNA3, LEFTY2, BCOR, APOB, TIMP3, IFNG, MYL2, NR3C1, CXCL12, ADA, FUBP1, IKBKE, TGFBR1, ERCC5, NES, FANCC, ISG15, ATRX, CSTA, NLK, AHR, FGF8, TSC1, TRIM33, FABP4, BCR, HSD17B13, LAMA5, XBP1, CD163, RAD51C, EIF3E, BAK1, RPA1, FOXC1, LRP6, HLTF, BRMS1, CCL20, IGF2BP1, NOS3, WNT6, LEP, ROS1, IL6, MAPK10, CCNA2, IFI27, CTNNA3, EPHA7, SLC25A47, DOT1L, INPP4B, S100A6, LGALS4, TLR9, CD28, MYO18A, FST, LEPR, REG3A, CCKBR, PLAT, UHRF1, PCDHA4, COL1A1, TGFBR3, REV3L, EIF2AK3, VCAN, FAS, TACC1, GAS6, PPARD, KIF1B, PRMT1, SDHB, IL10, CASP3, S100A9, TUG1, TRAF6, SEMA3B, ABCA1, HNRNPA1, BNIP3, FGF6, ATM, STMN1, EPHA2, GJB2, CYP2E1, METTL3, WFDC2, MITF, ELOC, MAP7, DICER1, POSTN, ESR2, DNMT3B, SGK1, S100A8, PALM2AKAP2, PCM1, MAX, CX3CR1, NUDT1, CLDN3, S100A4, TTK, HMMR, MTA1, VDAC1, CLDND1, SLCO1B3, HDGF, GCK, LIG1, TFF3, BID, CHRNA5, SIX1, GLB1, HABP2, GHRH, BCL3, POU5F1B, NHERF1, OTC, NFKBIA, IGFBP4, UTP6, EPHA3, TNK2, CD79B, FGF3, TP73, GUSB, POMC, IQGAP1, CDKN2B, CASP7, RTEL1, EPRS1, KRT8, PDPK1, ERG, CSF3R, KLK10, AFAP1, THBS1, SDHC, IL13RA2, NFKB2, MPV17, CCNB1, SMYD3, PIK3R3, GREM1, C20orf204, ABCC1, SHC1, AGO2, DNTT, WNT2, CBS, ID1, PTPN13, CUX1, PRAP1, DUSP1, PRDX2, PRKCI, PRC1, HIC1, WNT7B, SLC40A1, ANGPT2, CXCL10, KREMEN1, SIRT6, PIN1, ARID2, PIWIL1, PRKAG2, HSPA9, PGF, CXADR, NETO2, ALOX5, DEK, POLE, RAD54B, CUBN, PIK3R2, ALK, MAP2K2, TOP2A, ID3, C14orf132, PTPRJ, CARM1, KDR, PLCG1, NRG1, CLPTM1L, HSP90B1, DKK1, EPHX1, CTNNA1, TRIM27, COL1A2, TYK2, SOS2, ALDH9A1, CASP6, NAMPT, ZNF217, BRAF, STUB1, HSPB2, AKT1, PTK6, SKP1, E2F1, TNFSF4, SLC13A3, ADH1B, NGF, IL16, MYD88, BRINP1, AGR2, SLC3A2, IRGQ, CYP19A1, ERCC3, PKP2, PDGFA, TUBB, CSE1L, MAP3K5, KRT18, F2RL1, CYP1A2, THADA, AFP, CSNK2B, FGF5, KCTD13, UBC, DNAH8, CXCL1, CKS1B, SRA1, GATA1, ETV4, MVP, RPS6KB1, BCL6, PRKAR1A, PELP1, TPX2, TNFRSF10D, VRK1, TET2, H3-3A, CD81, IQANK1, HLA-DRA, FLT3, AOPEP, CD82, PXN, FGFR1, CYP7A1, ALDH1A1, KIR3DL1, SRSF2, DNAJB1, CSF2, BCL2, FYN, S100A7, IL18, MUTYH, ERCC6, SOX5, APOD, AR, CALCA, TMEM127, RBL2, MYO1B, MDK, WNT3, EHBP1, LGALS1, NAT1, RBPJ, ATP2B4, ITGA1, WEE1, KCNJ4, SFRP4, NOS2, KPRP, SLC37A4, CUL2, LCN2, CDH3, CXCL8, RAD21, TFEB, RABL3, AREL1, PTK2, FBP1, CEBPD, MUC17, IFNA1, TRIP13, RIOX2, PDCD1LG2, ROCK1, KLF4, AURKA, CD59, FOXH1, PXDN, CCL21, KDM1A, B2M, BMP7, ADAM10, UCHL1, HPD, GPC6, FUS, MAP2K1, RECQL4, MLH3, IKZF1, PIGR, CLDN10, IL2, FN1, RPL15, TAT, EXO1, MMP13, GLS2, KLF5, SLPI, RAD51, PALB2, HDAC1, PTP4A3, LOX, KLF6, RB1, POLB, MAP2K4, MSMB, IRF3, MAP3K7, BTK, TNF, PROM1, PIP, TUBA1B, FAM13A, RPSA, GNRH1, CDX2, ENTPD3, CD22, MYCL, SAMD9L, ITGA6, FANCB, DCUN1D1, FLNA, LZTS1, ANG, ABCC2, NEK9, GNAS, MMP1, FGF9, PAK4, CDH13, YAP1, TJP1, CDC73, NAPSA, ATF2, MAP3K8, GBA1, RREB1, HAVCR2, LEF1, TAP1, TNFRSF6B, TLR3, EZR, PTPN1, STK4, TERF2, XIAP, MAP3K14, H3-3B, ADM, CRKL, TYR, PTK2B, IL22, MRE11, MYCBP2, SFPQ, GLI1, ENO1, GLI3, FADD, MT-CO1, FOXP2, FGF2, IRS2, CRIPTO, HOXA9, HSP90AA1, CPS1, TRRAP, YWHAZ, SPEN, IGF2, RAG1, JAZF1, FGF23, CYLD, GATA4, RAD51D, YBX1, MMP3, FHIT, FOLH1, MPO, PCGF2, PTEN, WT1, HDAC4, AIMP2, DMD, GADD45A, PDHA1, CNTFR, RRAS2, SLC10A1, STK33, HSPA5, IDH1, SQSTM1, SPAAR, S1PR2, MAGED2, VIPR1, AMPH, DNMT3A, RAD50, NDRG2, SLC25A13, EXT1, BRIP1, DPYD, TMPRSS6, SYNE1, PYCR1, SSTR2, ITCH, RNF6, CIC, CXCR4, MMP9, ALPP, LRP1B, SHMT1, S100P, ATAD2, CDC25A, DCTN5, DNMT1, SSX1, FURIN, RRM2, F3, HLA-B, PIM1, NTRK3, SMAD7, DVL3, BCL2L1, NRP1, MAPK12, WIF1, KAT2B, SHH, PIK3CA, GSTM3, PLAUR, SRC, YY1, ETS2, ZNF717, PON1, DROSHA, HAMP, CDKN3, CYP2A6, PEBP1, WRN, CD58, IL1B, FLT1, ANXA1, SCRN1, CUL4A, MMP7, NME1, HSF1, THY1, POLR2E, ROCK2, FANCG, ANXA2, KCNH2, NR4A1, CAST, GPC3, BTG2, ACTB, ANXA5, JUP, TNC, TCF7, FCGR3A, ACP3, MKI67, HIF1A, RAC1, DLC1, ARRB1, AHCY, XRCC5, URB2, RALA, MYB, KL, DDX3X, STAT6, F5, ESR1, HNRNPK, PHLPP1, ETV5, OLA1, DIS3L2, CASP2, HES1, MYC, NQO2, TEK, IGF2R, NUP214, DVL2, GRB2, SLC29A1, PPRC1, CEACAM6, SNCG, CUL3, SMARCA2, SLC39A1, HERC2, XAGE1B, CNOT9, ACO2, PSIP1, PHF2, GRB7, HMBS, PLCG2, CCL5, HOXA11, AKT2, SYP, FH, DDR2, AOC3, SDHD, ANPEP, NAT2, MYH11, DAPK1, NPM1, MUC16, BIRC7, EML4, GAST, LIAT1, DHFR, PRF1, ARAF, CABIN1, BAX, LRP5, PHB1, DVL1, DDIT3, PTCH1, MED1, MDC1, EPOR, IL2RB, UMPS, DLL1, CD79A, GLT1D1, EIF4EBP1, PAICS, CHD1, ASAH1, CCR1, ENO2, CAMTA1, MT-ND1, SERPINA1, NF1, ATF4, LCP1, CEBPB, RUVBL1, LARP1B, JUN, CBR4, SRF, MMP14, PDIA3, NAPB, AMER1, LPAR1, SLC2A2, MACC1, BSCL2, PRKCE, PROX1, BIRC3, IL6ST, ICAM1, GNG3, RHEB, KDM5A, NKX3-1, VHL, MMP2, RCVRN, ASXL1, SDHAF2, TINF2, BCAS2, CBLB, LATS1, CCN1, SKP2, CTSL, GHRL, MTR, SLC67A1, MDM2, RAN, ACACA, TPR, POU5F1, IRAK4, PPIG, PNP, GNE, TNFRSF19, TMEFF2, PTPRT, CTNNBIP1, EPHX2, PALLD, AXIN2, SUZ12, IL7R, F2, RHOB, H1-3, HSP90AB1, LASP1, SDC1, ECM1, CD46, BRD3

Column: pone.0359516.s002.xlsx-S1_HCC-related_gene_targets-OMIM
Genes (299): SH3BGRL3, BCL10, EPHX1, LPAR3, SELENON, LRRC42, SERINC2, SSX2IP, BTG2, HJV, KLHDC8A, MARCKSL1, VANGL1, DCAF6, PRRC2C, DTL, GREM2, CD34, HIPK1, JTB, NCSTN, RUMY1, ACADM, PLPPR5, MTHFR, MAD2L2, RPS27, ARPC5, ARID1A, TFAP2E, PDZK1IP1, DPH2, GNL2, HECTD3, PTPN22, PRDM16, TRIM62, CD46, ATF3, ZC3H12A, RAD54L, YBX1, JUN, PTPRU, TXNIP, CHD5, HEATR1, DIRAS3, MYCL, TP73, ITGB3BP, BCAR3, UBR4, SRARP, PIK3CD, CD55, REG4, EIF2D, PTGS2, KLHL20, SCYL3, HDAC1, CSMD2, CERS2, NBL1, S100PBP, SDHB, ROR1, NIT1, SZRD1, OSCP1, CDA, PINK1, CTNNBIP1, TENT5B, GPX7, UQCRH, S100A8, CITED4, ARID4B, LCK, ADGRL4, SH3GLB1, CREB3L4, P3H1, CYP4B1, F11R, IL10, HSPG2, RPS8, METTL13, ATAD3A, ANGPTL3, DHRS3, ADGRL2, PCSK9, STMN1, SYTL1, PTBP2, PADI6, YTHDF2, FOXD3, MTOR, CDC42SE1, TPM3, MACF1, CMPK1, ZNF496, PTP4A2, DYNLT4, RBP7, E2F2, ACTL8, F5, ST7L, SESN2, CHD1L, SELE, PARP1, JAK1, PPIE, TP53BP2, CENPS, CYP4Z1, SPEN, PSMB4, BRDT, TIPE2, EIF4G3, LZIC, CTH, SELENOF, ID3, S100A9, YY1AP1, TOE1, ARHGEF11, DPYD, FASLG, SMIM1, NAXE, DRAM2, RLF, PTPRF, PLK3, ADPRS, PMVK, RNF11, ENO1, SNX27, RBM15, RRAGC, KLF17, ZNF695, GFI1, PRDM2, FCGR2A, LMO4, PTGFRN, ABCD3, RSPO1, SLC30A10, MIER1, IKBKE, KCTD3, ELAVL4, LAMB3, GSTM1, TSPAN1, CSF1, VTCN1, CSF3R, TAL1, TMEM240, ATAD3B, HES2, LGALS8, MAGI3, FH, LEMD1, GNB1, DUSP10, RPL5, ANGEL2, DEPDC1, DNAJB4, FUBP1, TRIM33, VCAM1, SNIP1, PAX7, NTRK1, STRIP1, PHF13, GUCA2B, KISS1, PADI2, YIPF1, ERO1B, PUM1, PARK7, S100A11, NR0B2, TRIT1, TNFRSF9, TNFRSF8, EPHA2, SPRTN, RABGAP1L, MPL, LIN28A, ST6GALNAC5, XKR8, TACSTD2, ATP5IF1, TTC4, DFFA, SAMD13, SLC25A33, CTSK, ARHGEF16, CCNL2, S100A12, DAB1, CDC20, KAZN, PTCH2, RUNX3, FABP3, UROD, ELAPOR1, UBIAD1, MYSM1, PATJ, SMYD3, POGZ, HSPB7, RPL11, NBPF12, ASAP3, ENAH, MUC1, MUTYH, TGFBR3, AIRIM, PDZK1, WDR77, KDM5B, GPR161, SPAG17, TRNP1, PRDX1, RNF220, MOB3C, WNT2B, TNFRSF25, ERMAP, SLC16A4, IGSF8, SFN, PLA2G2A, EPHB2, THEMIS2, KIF1B, WNT4, PRCC, CDC73, NRAS, LAMTOR5, S100A14, CFAP45, CLIC4, CTRC, KDM1A, CASZ1, GDAP2, OTUD7B, RSRP1, CFH, RCC1, SLC2A1, CCN1, CDKN2C, SFPQ, AGL, SLC16A1, C1orf87, LMNA, SDC3, ITLN1, MPZ, LCE3C, UCHL5, DENND2D, ZMPSTE24, BCAS2, ERRFI1, NBPF1, IL22RA1
